Paper: PMC8719881
Gene lists read by software from the paper's tables and supplementary files (Rummagene). Names were converted to human gene symbols, whatever the organism studied; row order is not kept.

Column: elife-68213-supp1.xlsx-Table_S1_mL62_SILAC-IPs-Unnamed_3
Caption: spectrometry using stable isotope labeling with amino acids in cell culture (SILAC) (Figure 1B, **Supplementary file 1**)  Mass spectrometric analyses of mL62 and SMIM4 containing complexes.Isolated complexes of mL62FLAG (Supplementary file 1) or from SMIM4FLAG (Supplementary file 2) were subjected to quantitative mass spectrometric analyses (compare Figures 1B and 4E). MS raw data were analyzed with MaxQuant/Andromeda (see Materials and methods section). Analyzed datasets are presented as Excel files
Genes (892): ATP5MG, SNRPD3, MT-ND3, KDELR2, GCN1, LIMA1, PDHA1, MRPL41, NDUFA7, RPLP1, ACO2, ILF2, XRCC6, PURA, SACM1L, MT-CO3, ILF3, RPL37A, REEP5, MRPL11, CCDC47, COX20, CAD, SRSF3, OBI1, HNRNPH1, TIMMDC1, HNRNPA3, ZG16B, SUN2, IDH1, GTPBP10, RPUSD3, LSM14A, ATP5F1D, GLG1, SPTAN1, RPL11, NDUFS8, TFB1M, OCIAD1, ERLIN1, NKRF, MKLN1, DDB1, SUPT16H, MOGS, CDK5RAP1, PRKRA, TTC7B, NDUFB5, SLC25A10, HIGD1A, ATP5MK, NDUFA8, OGDH, MRPL3, DARS2, PRDX4, PIP5K1A, SUB1, CLPX, DDX28, GOLGA3, FLNA, PI4KA, MRPL49, CLTC, HSP90AA1, SSR1, VARS2, SSBP1, RIOK1, CHCHD3, TOMM22, MRPL30, NDUFAF4, MTIF3, MTPAP, UBR4, PUF60, NT5C2, PFKFB3, YWHAE, LGALS3BP, COXFA4, RANBP10, ATP5ME, NDUFAB1, RPL38, INTU, TRIM21, RPS14, YTHDC2, ERH, PPOX, ZYG11A, CCT8, BASP1, NT5DC3, CCT2, MCU, EMC1, RASSF5, RPS18, NDUFB11, CSTB, MYH9, MRPS12, NDUFS4, ROCK1, MRPL42, FTL, NDFIP1, CAPZA2, CARS2, MRPL9, SRSF1, CAPRIN1, HEMK1, STK38L, KGD4, GPX4, MYL11, SPRR2G, FAM162A, RPS8, EIF4B, GPD2, ALDH5A1, NDUFB9, ACTBL2, IGF2BP2, IVNS1ABP, RMDN3, XRN2, GTPBP8, NDUFV1, DBT, NDUFB7, ETFB, COX7A2, YPEL5, TEFM, KCTD5, HSPD1, KDELR1, DHX57, ATP5F1B, TMPO, EIF3I, UBR2, CCT7, HSPA9, MRPL18, SMIM12, GOLGB1, MRPL16, KRT6B, IARS2, NDUFA11, TOP3A, GID8, YWHAG, DCTN1, RPS4X, MCCC2, GADD45GIP1, TXNDC5, PIP, MTX1, COMT, MRPS5, RBM42, OTUD4, CAPZB, MT-ND4, PDSS2, NCLN, NDUFS5, DICER1, TPM3, UPF1, SLC25A3, SLC25A13, TARS2, KIF11, TGM3, CPVL, MARK3, MRPL50, CAT, LGMN, PTBP1, TMED2, KPNB1, ARPC3, RCN2, ZW10, ERAL1, RPL12, TAF4, PDGFA, HNRNPAB, MRPL35, NUCLEOLIN, MRPS2, MRPL34, TMEM256, PYCR1, SBSN, SURF1, THNSL1, TMEM14C, TAB3, RPS23, SNRNP200, RNH1, MACF1, SLAIN2, MRPS18A, MARS2, AIFM1, NDUFA5, DSG1, APOBEC3C, MRPL38, GLS, MTERF4, RPL5, MRPS21, ATAD3A, MYCBP, NDUFS7, MTHFD1, PCBP1, RPS15, CPOX, HADHA, MYL6, DLD, HNRNPU, MT-CO1, PITRM1, RPS19, MAP1B, PCBP2, EPB41L3, DNAJC19, GOLGA2, TUFM, VAPA, MAEA, LRCH1, SFXN1, SLC25A6, RPL17, NDUFA9, MCAT, EIF2S2, SERBP1, EEF1G, SPRR3, BCKDHA, COX6C, MRPL58, ETFA, CLASP2, GLIPR2, RPS5, PABPC1, FLNB, C1QBP, MRPS26, GOLIM4, ALOX12B, ABCB7, MRPL20, PDSS1, WDR26, LARP1, VCP, MRPL53, AASS, KCTD2, MRPL10, SEC61A1, MOV10, SCYL2, NDUFS1, CCDC88C, FASTKD1, MYL4, MRPS17, STAU2, COX5A, HSPA8, ARMC8, MRPL51, CKAP5, DHX9, PSMD1, MRPS7, TOMM40, CLPB, PDIA3, PRPF31, PTBP3, MMAB, MRPS27, QSOX2, LARP4, MRPL57, APOOL, PRDX1, MRPL48, EEF1B2, BCAP31, MARK2, DBN1, GALNT1, RPL31, LTBP1, HAGH, RANBP2, CNOT9, DOCK7, KALRN, MYH14, OS9, CNOT1, A2ML1, MOB2, GSDMA, HAX1, KTN1, CLCC1, RDH13, NDUFA12, RPL7, EIF2AK2, TOMM70, FASTKD3, MRPS33, TFAM, TAB2, MRPL14, MRPS34, TIMM21, RTN4, ARHGAP21, GOT2, MRPL13, DDOST, RBM28, MRPL43, EIF3L, CCT5, GANAB, S100A14, COPRS, ATP5F1A, ERLEC1, COA3, ANKFY1, UQCRQ, SFXN4, SCO2, ESYT1, WDR77, SIRT3, NDUFB10, GTPBP6, TRMT10C, ASCC3, HSD17B10, AFG3L2, NDUFAF3, DNAJC13, CAPZA1, MTCH2, NBAS, GK2, LMO7, CFAP20DC, YBX1, MT-CYB, PRRC2A, MT-ATP6, UBR1, GCC2, CCDC88A, SYNCRIP, LRPPRC, MYH10, FASTKD5, SNRPD2, IDH3B, PMPCB, RTRAF, GRPEL1, TIMM50, ATXN2L, ALOXE3, TIMM17A, CTTN, CAMSAP3, MRPL40, TGM1, MRPL45, SCFD1, ACAD9, PSMD3, ESYT2, GLRX5, ATP5F1C, GAPDH, METTL17, DLAT, MRPS25, PKP1, CFL1, GEMIN6, SPTBN2, MICU1, TRIM28, FRYL, NDUFB1, SPG7, SNU13, DCTN2, ARPC5L, YME1L1, TNRC6B, SYNE2, DDX20, DNAJA2, ATP2A2, HNRNPF, XRN1, ACTN1, COX5B, MRPL21, ALDH18A1, STK38, PDHB, RPL27A, MRPS24, GGH, ARG1, GSTO1, MGST3, MT-CO2, FASN, ITPR3, BCLAF1, POLRMT, RBFA, SLC39A7, CLNS1A, OTUB2, SQSTM1, MRPL44, COA1, COX7A2L, ACSF3, POF1B, NCCRP1, PPP2R1A, NSF, TAOK1, TMOD3, RAI14, QKI, NIF3L1, MRPL2, UTRN, PRKDC, GNL3, E2F7, ALDH2, S100A16, CRYZ, SMC1B, NDUFB6, CTSD, PYCR2, MSI2, OCIAD2, YARS2, MRPL37, EEF1D, UACA, P4HB, MTG2, SLC1A5, LMAN2, RHOT1, HNRNPA1, RPL35A, HECTD1, HNRNPL, FARP1, NUP155, PRORP, SHMT2, RPL14, ANXA1, IGF2BP3, LARS1, ACOT9, NUFIP2, IRS4, TXNDC12, PURB, RARS2, PARP1, ECHS1, EEF2, MRPL33, MYCBP2, GCAT, NDUFAF1, SVIL, S100A9, SNRPD1, MGME1, SSR4, MRPL52, TMEM126A, MRPL12, DDX6, PRMT5, EIF3F, SARS2, PTRH2, DYNC1I2, MRPS16, ATP13A1, IGF2BP1, FASTKD4, RPL10A, EIF3B, TMLHE, IARS1, NNT, SEL1L, CCDC61, USP15, PARK7, PMPCA, UQCRC2, PDIA6, VAPB, ACADVL, MICU2, HDLBP, MRPL19, MRPL15, TRAP1, VDAC2, QPCT, ACTN4, NDUFS2, GEMIN2, U2AF2, PGAM5, OPA1, LGALS7, CEP350, NAP1L1, SPTBN1, VWA8, KATNAL2, DLST, NDUFS6, HACD3, RPL8, UQCRC1, WDR83, FOXRED1, GLYR1, CCT3, JAK1, CKAP4, AK2, THRAP3, RHOT2, MYO1B, AKT2, TMED10, MRPL46, HNRNPK, ADD1, NGRN, BLMH, PRPF8, CCT4, EIF3E, UQCC5, CORO1C, STAU1, RPS7, HAL, MTX2, S100A8, HTRA2, DNAJC9, KYNU, IDH3A, ABCD3, RPS20, H4C1, MRPS35, STT3A, RPN1, NDUFA6, MYO1C, RPL23A, MRPL54, MRPL55, TMEM177, CALR, GEMIN4, BCKDHB, RPUSD4, DAP3, TIMM17B, SERPINB12, CSRP2, RAP2C, MRPS22, OXA1L, RPS13, TXN, LYRM7, MRPS31, GEMIN8, VDAC3, KPNA2, CYC1, DMD, YWHAZ, MT-ND2, MRPL1, SYVN1, ATP5PD, PAM16, MRPL24, LTF, EIF4G1, MALSU1, TIMM44, QPCTL, MRPS30, NSUN2, MRPL23, GOSR1, GALNT18, RPS28, EARS2, SEMG1, DHX30, PARL, MTRES1, NDUFA3, HADHB, EMD, CNBP, PLD3, PUSL1, MRPS15, MRPS23, VIM, SRP14, DCD, NDUFB3, ELAC2, S100A10, HNRNPH3, DSC1, MT-ND5, TMED9, VDAC1, HNRNPA0, LONP1, RRBP1, RCC1L, ROMO1, MDH2, MRPL22, OAT, TRMT61B, UQCC1, LGALS3, HSPA5, NACA, GEMIN7, MRPL28, RPS25, GRSF1, PLBD2, KPNA3, RPS3, DHX36, METAP1D, ECM1, PABPC4, NDUFB4, TMEM70, TRUB2, SLC25A4, ALG13, MRPL4, SUPV3L1, SLC25A1, LYZ, JUP, IQGAP1, EXD2, MYOT, PABPC3, SAMM50, DYNC1H1, ATP5PO, RPS11, MRPS9, IBA57, MRPL17, MRPL32, STRAP, PPA2, MRPL27, MATR3, CANX, CREG1, MRPS14, AARS2, HYCC1, MRM3, KRT2, PTCD3, ETFDH, RPL27, SDHB, MRPS11, SLC25A5, STK3, MTHFD1L, RIF1, CIRBP, LETM1, MAGT1, NDUFA2, KPLCE, RPL6, SNRPE, FAM120A, MTG1, PHB2, HNRNPA2B1, UFL1, MRPS18C, RBM10, COX6B1, HDHD5, MRPS18B, TMEM223, NIPSNAP1, PDF, ERLIN2, RMND5A, RANBP9, PRKAR1A, CDK5RAP3, RB1CC1, STK4, HSP90B1, RPS3A, AURKAIP1, PNPT1, DDX1, MYH3, SPIN1, ECH1, EIF3A, UQCRB, ACTG1, RPL30, FASTKD2, ERP44, TAB1, RACK1, PEX14, RPL22, NDUFV2, LRRC59, PRDX3, LAMC1, HK1, HSPA1A, ERC1, COX4I1, RPS16, NDUFB8, SNTB2, HNRNPUL1, TLN1, YWHAB, DSP, RARS1, LAMP1, NT5DC2, SDHA, MRPS6, CSTA, GID4, KPRP, LCE1F, EIF3D, GEMIN5, HEATR5B, STOML2, CLPP, NOA1, PRDX2, UBE2J1, ATAD1, RPN2, UQCC2, DNAJC11, RPL23, MYO1D, LAMP2, NDUFS3, G2E3, PHB1, UQCR10, PSMA4, AZGP1, NDUFA10, CHCHD1, POLDIP2, SLC25A11, SERPINH1, MTERF3, PLS3, DNAJA3, EIF3M, ALDH1B1, KARS1, EPB41L5, MRPL39, RPS24, EIF5, YBX3, DNAJC10, RPS12, RPS15A, SYBU, MIA3, EPRS1, CASP14, NSUN4, PDHX, MKKS, SLIRP, MRPL47, ZC3HAV1, MARCKS, ACAT1, H1-10, MRPS28, CCT6A, MRPS10, APOO, ATP5PB, RBM39, MRPL36, EIF2AK3, MTIF2, ATP1A1, GGCT, AHNAK, COX17, DHX15, NUP210, TCP1, DNAJA1, HSPE1, HSP90AB1, ATP6AP1

Column: elife-68213-supp2.xlsx-Table_S2_SMIM4_SILAC-IPs-Unnamed_3
Caption: protein complexes, purified from mitochondria following a SILAC-based quantitative mass spectrometry approach (Figure 4E, **Supplementary file 2**)  Mass spectrometric analyses of mL62 and SMIM4 containing complexes
Genes (705): SFXN3, HIBADH, IDH3A, FOXRED1, TUBB, ATG9B, SIL1, PSPH, ATP5F1B, ARPC3, EIF3I, PDIA6, STK38L, HK1, PLA2G4B, UQCR10, GGCT, RDH13, MRPS23, MIMS2, ATP5F1A, RPS15A, DNAJA2, GHITM, ACTR2, CPVL, BCLAF1, CHCHD3, MRPS11, SLIRP, MYH10, RPS25, MRPL16, NPM1, MRPL39, NDUFA12, PRDX3, TIMM17B, ETFB, AFDN, C1QBP, SNRPD3, MRPL41, FRYL, SERBP1, LMAN2, YBX1, LGALS7, HNRNPM, UQCC4, SCO2, PGRMC1, TOMM70, RPL35A, KIF5B, ATP5F1C, ACTB, CCT7, ERLIN1, NDUFA6, NDUFA9, MYO1C, ARHGDIA, SERPINB12, MMUT, DDX20, SLAIN2, DUSP14, RPL27, TIMM44, YWHAE, ECHS1, CCT5, RPS8, SLC25A28, NDUFA8, COX6B1, GSS, PEBP1, PPIE, EEF1D, SLC25A1, AKT2, COX4I1, GLS, UQCC1, MRPS27, HNRNPA3, ABCB10, PHB2, AFG3L2, DLAT, EIF4B, COA1, SLC25A6, TIMM29, MRPS9, CPT2, LYZ, MRPS6, HTRA2, ZG16B, CCT2, MRPS35, SURF1, EIF3H, RUVBL1, MCU, PTCD3, CCT8, UQCRQ, NDUFB9, AIFM1, ERP44, ACTG1, ALDH2, MRPL38, GLRX5, YWHAG, DDOST, PRDX1, NDUFAF4, ENO1, NNT, HIGD1A, YWHAB, CMC1, GEMIN6, AP1G1, NDUFA13, MT-CO2, RPUSD3, RPS3, AARS2, TMSB4X, RPS9, ATP5PO, GPD2, NDUFA10, SBSN, RPS19, SLC25A12, NDUFA5, EIF3L, CHCHD1, PSMD10, GEMIN2, ALDH1B1, ADD1, ME2, ABCB7, LMO7, MIA3, DNAJA3, TIMM9, CANX, RPL15, HSPE1, TCP1, VDAC2, SLC25A11, TAB2, CLIC1, SLC25A30, MRPS26, SNRPD2, CCT6A, OAT, MYL6, ABCF1, UQCC5, YWHAQ, RPL31, MRPL10, JAK1, CDSN, MRPS28, RAP2B, GLG1, OCLN, AHCY, RPL11, COX5B, RPL12, RAB5C, CSTA, HIBCH, EIF2S1, TIMM10, OXA1L, FECH, MRPL1, SERPINB5, SAMM50, MOB2, MRPL3, CPOX, RCN1, SFN, PALM2AKAP2, PREP, DSG4, DHX30, PISD, DSP, TSLIG3C, NDUFB11, EMD, NLRP11, EIF3F, MT-CYB, RMND1, EIF2S2, PI4KA, QPCTL, MT-ND1, PPIA, HNRNPA2B1, NSF, ARPC5L, CASP14, DSC1, MTFP1, UQCRB, TMED9, NDUFB5, PRDX4, NDUFAF3, ALG13, UQCRC1, TUBA4A, NDUFA2, SERPINB3, CCDC88C, DHODH, TRABD, MRPL54, PTBP1, IVL, RPS21, EPB41L2, PPP2R1B, NACA, MRPL47, PGAM5, H1-0, CAPZA1, PLP2, CKAP5, CHCHD6, HCCS, EMILIN2, COQ8A, RPS2, FARS2, RPS20, NDUFV2, PRMT5, RCN2, SLC1A5, DNAJC11, ATP5ME, MRPL21, TAB1, MRPS34, ACAD9, TIMM50, PDHA1, TIMM17A, TAB3, MT-ND4, PPME1, MRPL43, EEF1G, UQCC6, ECSIT, RACK1, GADD45GIP1, PLEC, NAPA, CKB, BTF3, HSPA9, PLD3, DMAC2, SEC22B, PSMD2, LDHB, MRPS30, ACAT1, OXCT1, PLGRKT, MRPS14, STRAP, PRSS3, PA2G4, ASNS, MPC2, SPTBN1, ATP5PD, STOML2, TUBB2A, OTUB2, S100A8, COX6C, UQCRC2, RPS7, SCIN, VIM, LRRC59, RPS15, RPL38, LMNB1, MRPS7, SNRPE, SFXN4, ATP5PB, IGF2BP1, SFXN1, WDR77, EPRS1, MRPL58, DARS1, MRPL9, RPL30, MYO19, TARS2, RAB10, MRPS18A, ILF2, LRPPRC, MRPS31, SFXN2, MTHFD1L, ESYT1, NDUFS3, STK38, APOOL, DIABLO, SLC25A10, GANAB, TIMCC, ENO3, HSPD1, GEMIN4, TMED2, IMMT, ACO2, TFAM, PAFAH1B3, MRPL55, NDUFA7, MRPL28, HDHD5, TIMMDC1, MTX3, LETM1, EWSR1, RPN1, ATP5F1D, FH, SSBP1, FKBP8, EIF4A1, SLC25A3, MRPS18B, MYH14, PRKAR2A, CYC1, ATP6V1A, MRPL48, ACAA2, CAMSAP3, PRDX2, MRPS10, COX11, SHMT2, PPL, TIMM13, TOMM22, RPS4X, PDCD6, MRPL46, PSAT1, PARP1, OCIAD2, TUBB6, NDFIP1, IMPDH2, KRT6B, CAPZA2, MYH9, PKP3, H1-5, PCBP2, GEMIN8, RPS11, YWHAZ, YME1L1, RAC1, CLPP, MRPL49, ZC3HAV1, RPL14, GOLGA3, EIF3A, TUFM, SERPINB4, RHOT1, MDH2, CYB5R3, NPC1, ASAH1, TIMM22, RPN2, MRPL50, PABPC1, TMEM256, MTX1, LRRC15, ME1, FAM162A, NOP56, NIPSNAP1, EPB41L3, H4C1, CCT3, DNAJC19, VDAC3, TMEM126B, CAPZB, IDH3B, FAM120B, RPS17, COX7A2, GOT2, NDUFS1, RPL6, TIMM21, S100A7, PDHX, ECM1, HADHB, RPLP1, DHX9, ERAL1, XRN1, ACTN4, SLC25A22, ACADM, COX7A2L, SUN2, PSMC5, MACROH2A1, NDUFV3, NDUFS8, P4HB, PRDX5, IARS2, PSMD14, CTSD, COX20, EEF1B2, ATAD1, LIMA1, LGALS3BP, CHCHD4, SPTAN1, DSC3, NDUFS2, HSP90B1, SPTBN2, TMEM160, SNRPD1, ERLIN2, RAB5B, MRPS33, VWA8, MRPS15, COX15, RPL34, JUP, SUB1, TGM3, NARS1, RPS3A, VCL, DAP3, NDUFAF1, FLNB, MRPL24, PSMC6, GLUL, SLC25A5, RPS24, CLTC, HSPB1, PI4K2A, COA3, ANXA1, LMNA, BCAP31, OPA1, NDUFA3, HSPA8, PMPCA, RPS23, PPT1, RHOT2, S100A9, BAK1, ATG9A, DLST, ETFA, TMEM126A, CS, NDUFB4, PRPF31, RPL7A, NDUFB10, EIF3B, TIMM10B, SDHB, SPG7, NDUFB6, HAX1, MRPS22, PHB1, KPNB1, SSR4, CAND1, AZGP1, PFKFB3, MYO9A, DYNC1H1, NDUFB1, NDUFB8, TMEM11, MYO1D, SLC35A4, CLNS1A, BCS1L, COX5A, ACP3, VAPB, PDHB, ANKFY1, RAB21, TRAP1, DCD, RPL22, MYO1B, MRPS2, RPSA, PKP1, VCP, FABP5, GEMIN5, HSPA5, SDHA, UQCC2, GAPDH, CTNNA1, VSIG8, EEF2, RPS28, CLPX, DLD, GATD3, ROMO1, OTUD4, MRPS21, RPS13, RPL23A, RAB14, MIMS1, RARS1, PIGBOS1, HNRNPAB, NDUFAF2, NDUFS7, TNRC6B, CALU, ARL8B, CTNNB1, PCNT, PHGDH, CNPY2, NDUFB3, DYNC1I2, PSMD5, SNRPF, NDUFB7, MRPS5, FLNA, METAP2, CSTB, RBM10, MRPL45, MRPL11, MRPL15, HSP90AA1, RPL7, TAMM41, RPS14, MGST3, RPL24, SCO1, TGM1, MAP1B, GDI2, TMOD3, LGALS3, NDUFS5, RPL8, SLC25A15, SELENBP1, MRS2, LONP1, PTPMT1, STT3A, RPS18, RIOK1, EZR, MRPL44, MRPS25, TMEM14C, HEPHL1, IGF2BP3, IBA57, MRPL23, MRPL18, IRS4, TXN, TOMM40, MRPS24, SYNGR2, MT-ND5, ERH, SLC25A4, ALDH18A1, TPI1, SEL1L, REEP5, TUBB3, HADHA, SLC25A13, ATP5MK, MBOAT1, CLPB, RPL3, MRPL37, DSG1, TMEM65, PIP, RAB7A, CCDC88A, RPL23, RPS16, TAGLN2, MRPL17, MTX2, MRPL40, HNRNPK, HSP90AB1, APOO, MRPL30, NDUFA11, MRPL19, ACADVL, OCIAD1, ATP5MG, SLC25A24, NDUFV1, VDAC1, HSD17B10, DBT, NDUFS4, MPV17L2, PLG, QPCT, PMPCB, MRPL14, MRPL22, NDUFS6, GEMIN7, MRPS16, CYB5B, COXFA4, ARG1, RPL5, CKAP4, GRPEL1, MRPL13, PPIF, ECH1, PTGES2, KTN1, TUBB2B, VARS2, DBN1, MRPL4, AGK, SOD2, TMEM70
